Paper: PMC5601746
Source: Rummagene, which extracts columns of genes from supplementary tables. Genes are given as human symbols even where the study used another organism, and not in the table's order.

Column: oncotarget-08-59455.nxml--Gene_Symbol
Caption: tissue samples (12 CA and 12 AA). The qRT-PCR results are shown in Tables **5A**  qRT-PCR validation of 8 selected DEGsqRT-PCRSAA1AOX1SLC13A5PCNA-AS1ROBO1DAB2IFI30SNORD82
Genes (6): IFI30, DAB2, SAA1, ROBO1, AOX1, SLC13A5
